Paper: PMC12265027
Gene lists read by software from the paper's tables and supplementary files (Rummagene). Names were converted to human gene symbols, whatever the organism studied; row order is not kept.

Column: ALZ-21-e70358-s002.xlsx-Table_S10-Unnamed_2
Genes (68): INPP5D, IDUA, IL34, BLNK, TPCN1, ALPK2, SHARPIN, TNIP1, SPPL2A, IGF1R, SPRED2, ABI3, HBEGF, MEIOSIN, CD2AP, SORT1, RASGEF1C, CLU, SPI1, PTK2B, RBCK1, DOC2A, ATP8B4, APH1B, CNTNAP2, UMAD1, ICA1, HESX1, SNX1, SORL1, WDR81, MYO15A, MME, PILRA, TSPOAP1, CR1, NDUFAF6, CTSH, NFIC, SLC24A4, ANKH, RHOH, PLEKHA1, AGRN, PRKD3, BCKDK, PLCG2, SLC2A4RG, CCDC6, FERMT2, SIGLEC11, TREM2, LILRA5, ABCA7, WDR12, APOE, CD33, TMEM106B, TSPAN14, KLF16, NCK2, ABCA1, ADAMTS4, JAZF1, CTSB, HAVCR2, IQCK, CASS4
